Gene lists read by software from the paper's tables and supplementary files (Rummagene). Names were converted to human gene symbols, whatever the organism studied; row order is not kept.

Genes (6): ATP5PF, F2, F3, F5, F7, F8
Column: mmc1.xlsx-sites_PC-Unnamed_28

Paper: PMC12506516
